Paper: PMC12365905
Gene lists read by software from the paper's tables and supplementary files (Rummagene). Names were converted to human gene symbols, whatever the organism studied; row order is not kept.

Column: biomedicines-12-02264.nxml-Table_1-Abbreviation
Genes (22): IL10, CCL5, VEGFA, IL2, CSF1, CXCL9, CXCL10, IL4, CCL2, CSF3, KITLG, MIF, IL5, IL9, IL13, HGF, TNFSF10, IL7, IL6, CCL7, IL17A, IL18
